Paper: PMC7506370
Gene lists read by software from the paper's tables and supplementary files (Rummagene). Names were converted to human gene symbols, whatever the organism studied; row order is not kept.

Column: main.nxml--Criteria
Caption: one level is obtained. The priority vector values are the criteria weights (Eq. (3)). **Table 11**  A normalised matrix with results of criteria weightsC1C2C3C4C5C6TOTAL
Genes (5): C4A, C2, C5, C6, C3
